Gene lists read by software from the paper's tables and supplementary files (Rummagene). Names were converted to human gene symbols, whatever the organism studied; row order is not kept.

Genes (6): ACSL1 FABP3 FOXO3 MYBPC1 PLIN1 PPARD
Column: mmc1.xlsx-Table_S1-Table_S1_Primer_information_table_for_qPCR

Paper: PMC11108995
